Paper: PMC5496318
Source: Rummagene, which extracts columns of genes from supplementary tables. Genes are given as human symbols even where the study used another organism, and not in the table's order.

Column: 12864_2017_Article_3906.nxml--Unnamed_0
Caption: gender. The union for the top 100 genes from males and from females contained 12**5**  Gene ranks from full female dataset, full male dataset, and the eight “matched” male datasetsGenes ranked higher using male samples than female samplesFAT2KRT5RNF43S1PR5ANKS4BCSTAANXA8KRT8CLRN3Genes ranked higher using female samples than male samplesAMY1AHPNLAD1PDZK1TMC5KIF12STK32ACFAP221TRIM29HOXA11
Genes (19): AMY1A, ANKS4B, ANXA8, CFAP221, CLRN3, CSTA, FAT2, HOXA11, HPN, KIF12, KRT5, KRT8, LAD1, PDZK1, RNF43, S1PR5, STK32A, TMC5, TRIM29

Column: 12864_2017_3906_MOESM8_ESM.docx-0-Gene
Caption: neighbors. Thus, given a test sample, it could be classified into one of the **3**  Schematic of proportion of times samples in the test set were assigned to each of the 31 tumor types and the category of “unclassifiable” across 1000 GA/KNN runs for each of two training/testing partitions (2000 runs total). Only four tumor types (ACC, BLCA, BRCA, and UVM) are shown with sample names denoted generically as S1 through Sn, where n is the number of samples available for that tumor type. The column containing the proportion correctly classified (πcc) is shown in boldface. (DOCX 21 kb)
Genes (90): ABCC6, AMY1A, ANKS4B, ANXA8, ANXA8L1, AQP4, BNC1, CELSR2, CFAP221, CLDN4, CLRN3, CSNK1A1L, CSTA, CTAGE1, ELF3, EPCAM, ERBB3, ERLN, FAT2, FERMT1, FOXA1, FXYD3, GAL3ST1, GATA3, GATA6, GCNT2, GCSH, GGTLC1, GJB1, H3-5, HAND2, HGD, HNF1A, HNF1B, HNF4A, HNRNPCL3, HOXA11, HOXA9, HOXD8, HPN, IRF6, ITGB6, KIF12, KIF4B, KRT18, KRT5, KRT7, KRT8, LAD1, MAB21L2, MFSD2B, MYRF, NACA2, NAPSA, NECTIN1, NKX2-1, NTF4, PABPC3, PDZK1, PLS1, POTEM, PPIAL4C, PRR15L, PTPRZ1, RNF43, RPL17, S1PR5, SACK1B, SCGB3A2, SFN, SFTPA1, SFTPA2, SFTPB, SFTPC, SFTPD, SH3TC2, SLC34A2, SLC3A1, SLC44A4, SOX10, STK32A, TBX3, TBX5, TCF21, TMC5, TMEM125, TP63, TRIM29, ZBTB20, ZNF750
